Paper: PMC10603195 (part 12 of 12)
Gene lists read by software from the paper's tables and supplementary files (Rummagene). Names were converted to human gene symbols, whatever the organism studied; row order is not kept.

Column: DataSheet5.xlsx-DEGs_ontology-Unnamed_634
Caption: Click here for additional data file
Genes (6): ERBB2, GLI3, MAFF, PHF21A, UBE2F, UBE2W

Column: DataSheet5.xlsx-DEGs_ontology-Unnamed_635
Caption: Click here for additional data file
Genes (6): DVL1, HSPA9, IL6, LFNG, LHX5, LRIG1

Column: DataSheet5.xlsx-DEGs_ontology-Unnamed_636
Caption: Click here for additional data file
Genes (6): GPR132, MAFK, NACC1, PROC, RAP1GAP2, S1PR1

Column: DataSheet5.xlsx-DEGs_ontology-Unnamed_637
Caption: Click here for additional data file
Genes (6): ABL1, C1QTNF1, HSPA8, RNF187, TMEM115, VHL

Column: DataSheet5.xlsx-DEGs_ontology-Unnamed_638
Caption: Click here for additional data file
Genes (6): DVL3, MTA3, PEA15, SMAD3, UBE2S, ZNF771

Column: DataSheet5.xlsx-DEGs_ontology-Unnamed_639
Caption: Click here for additional data file
Genes (6): CAMK2G, GNB2, NUF2, RNF10, TGFB1, ZNF787

Column: DataSheet5.xlsx-DEGs_ontology-Unnamed_640
Caption: Click here for additional data file
Genes (6): CALCOCO1, MAPK3, RACK1, UBE2B, UBE2T, ZNF784

Column: DataSheet5.xlsx-DEGs_ontology-Unnamed_641
Caption: Click here for additional data file
Genes (6): EMD, ESRRA, GNB1, LBH, SMURF2, TCF7L2

Column: DataSheet5.xlsx-DEGs_ontology-Unnamed_642
Caption: Click here for additional data file
Genes (6): AKIRIN2, ANXA1, SMURF1, TAF15, TBCE, VPS72

Column: DataSheet5.xlsx-DEGs_ontology-Unnamed_643
Caption: Click here for additional data file
Genes (6): AKIRIN1, CHUK, GALNT3, GNB4, IDH1, TCF12

Column: DataSheet5.xlsx-DEGs_ontology-Unnamed_644
Caption: Click here for additional data file
Genes (6): DTX3L, HSPA6, NCOR2, TAF13, UBE2N, WFS1

Column: DataSheet5.xlsx-DEGs_ontology-Unnamed_645
Caption: Click here for additional data file
Genes (6): GALNT1, KLHL21, RARA, RITA1, SRPRA, ZFP91

Column: DataSheet5.xlsx-DEGs_ontology-Unnamed_646
Caption: Click here for additional data file
Genes (6): GAS1, GLMP, KLHL22, TAF11, UBA2, ZNF75D

Column: DataSheet5.xlsx-DEGs_ontology-Unnamed_647
Caption: Click here for additional data file
Genes (6): CDK9, MAPK14, MSN, PLIN3, TAB1, ZFP90

Column: DataSheet5.xlsx-DEGs_ontology-Unnamed_648
Caption: Click here for additional data file
Genes (6): DAB2, DNAJC2, NUP153, PLCB1, REST, ULBP2

Column: DataSheet5.xlsx-DEGs_ontology-Unnamed_649
Caption: Click here for additional data file
Genes (6): CDK7, CYP24A1, DRC4, HOOK3, TFDP2, UBE2M

Column: DataSheet5.xlsx-DEGs_ontology-Unnamed_650
Caption: Click here for additional data file
Genes (6): B4GALT3, BRMS1L, CTDSP1, MGLL, UBE2A, ZFP69

Column: DataSheet5.xlsx-DEGs_ontology-Unnamed_651
Caption: Click here for additional data file
Genes (6): B4GALT1, ERCC2, HBEGF, IGF2R, MAFB, TRAF6

Column: DataSheet5.xlsx-DEGs_ontology-Unnamed_652
Caption: Click here for additional data file
Genes (6): ISG20, NEURL1, NPSR1, THRA, YEATS2, ZNF517

Column: DataSheet5.xlsx-DEGs_ontology-Unnamed_653
Caption: Click here for additional data file
Genes (6): CD9, COPS2, NFKBIA, PHLPP2, USP32, ZNF516

Column: DataSheet5.xlsx-DEGs_ontology-Unnamed_654
Caption: Click here for additional data file
Genes (6): CRK, MAFG, PLPPR2, TAF7, UBE2W, USP34

Column: DataSheet5.xlsx-DEGs_ontology-Unnamed_655
Caption: Click here for additional data file
Genes (6): BCL3, DIAPH1, RAN, RNMT, TNFAIP3, ZNF510

Column: DataSheet5.xlsx-DEGs_ontology-Unnamed_656
Caption: Click here for additional data file
Genes (6): CEBPA, CHD3, MAFF, SEPSECS, TAF2, TANK

Column: DataSheet5.xlsx-DEGs_ontology-Unnamed_657
Caption: Click here for additional data file
Genes (6): FGD4, IL6, LHX5, MYSM1, NFAT5, TAF1

Column: DataSheet5.xlsx-DEGs_ontology-Unnamed_658
Caption: Click here for additional data file
Genes (5): CALB1, CKB, KIF18A, MAFK, SMARCD1

Column: DataSheet5.xlsx-DEGs_ontology-Unnamed_659
Caption: Click here for additional data file
Genes (5): CEBPB, FARP1, SENP5, UBE2S, ZNF771

Column: DataSheet5.xlsx-DEGs_ontology-Unnamed_660
Caption: Click here for additional data file
Genes (5): CSNK1A1, HDAC2, KIF4A, MAN1A2, RNF10

Column: DataSheet5.xlsx-DEGs_ontology-Unnamed_661
Caption: Click here for additional data file
Genes (5): CALCOCO1, CCL20, HDAC3, UBE2N, UBE2Q2

Column: DataSheet5.xlsx-DEGs_ontology-Unnamed_662
Caption: Click here for additional data file
Genes (5): NR1H2, PAGR1, SMARCD3, TAB3, USP30

Column: DataSheet5.xlsx-DEGs_ontology-Unnamed_663
Caption: Click here for additional data file
Genes (5): CEBPD, DEGS1, METTL13, NDE1, USP48

Column: DataSheet5.xlsx-DEGs_ontology-Unnamed_664
Caption: Click here for additional data file
Genes (5): BLMH, CEBPG, NUP133, SIN3B, WDR19

Column: DataSheet5.xlsx-DEGs_ontology-Unnamed_665
Caption: Click here for additional data file
Genes (5): HDAC9, NR1H3, TAB2, USP42, VPS72

Column: DataSheet5.xlsx-DEGs_ontology-Unnamed_666
Caption: Click here for additional data file
Genes (5): DNMT3B, GPR4, MMP1, REPIN1, TAB1

Column: DataSheet5.xlsx-DEGs_ontology-Unnamed_667
Caption: Click here for additional data file
Genes (5): CHUK, DEF6, IL7R, MARS2, RBBP4

Column: DataSheet5.xlsx-DEGs_ontology-Unnamed_668
Caption: Click here for additional data file
Genes (5): AXIN1, BRWD1, DHRS3, ZFP91, ZNF746

Column: DataSheet5.xlsx-DEGs_ontology-Unnamed_669
Caption: Click here for additional data file
Genes (5): KTN1, NFKBIE, PLAUR, RBBP8, ZNF75D

Column: DataSheet5.xlsx-DEGs_ontology-Unnamed_670
Caption: Click here for additional data file
Genes (5): RNF146, RPS3A, UBE2M, ZFP90, ZNF503

Column: DataSheet5.xlsx-DEGs_ontology-Unnamed_671
Caption: Click here for additional data file
Genes (5): DHRS9, DUSP22, NFKBIB, PEX2, ZNF501

Column: DataSheet5.xlsx-DEGs_ontology-Unnamed_672
Caption: Click here for additional data file
Genes (5): ADM2, POMGNT2, PRR5, TFDP2, ZNF500

Column: DataSheet5.xlsx-DEGs_ontology-Unnamed_673
Caption: Click here for additional data file
Genes (5): ABI1, CTDSP1, DDX3X, POLR2L, POMGNT1

Column: DataSheet5.xlsx-DEGs_ontology-Unnamed_674
Caption: Click here for additional data file
Genes (5): B4GALT1, CKAP4, FOSB, MLXIP, TRAF6

Column: DataSheet5.xlsx-DEGs_ontology-Unnamed_675
Caption: Click here for additional data file
Genes (5): CXCL8, LAMTOR2, RNF20, TGFBR1, ZNF517

Column: DataSheet5.xlsx-DEGs_ontology-Unnamed_676
Caption: Click here for additional data file
Genes (5): CCL28, CRK, IRX2, TGFBR2, YWHAB

Column: DataSheet5.xlsx-DEGs_ontology-Unnamed_677
Caption: Click here for additional data file
Genes (5): CCNA2, IRX3, LAMTOR3, TNFAIP3, ZNF510

Column: DataSheet5.xlsx-DEGs_ontology-Unnamed_678
Caption: Click here for additional data file
Genes (5): CCNA1, CEBPA, CGAS, CHRM3, KLF4

Column: DataSheet5.xlsx-DEGs_ontology-Unnamed_679
Caption: Click here for additional data file
Genes (5): ADAR, DGKE, KLF3, NFAT5, TRAPPC6A

Column: DataSheet5.xlsx-DEGs_ontology-Unnamed_680
Caption: Click here for additional data file
Genes (5): CSF2, CXCL1, KLF2, RCN1, SMARCD1

Column: DataSheet5.xlsx-DEGs_ontology-Unnamed_681
Caption: Click here for additional data file
Genes (5): CEBPB, KLF7, POGLUT1, SLC2A3, UBE2R2

Column: DataSheet5.xlsx-DEGs_ontology-Unnamed_682
Caption: Click here for additional data file
Genes (5): CXCL2, DGKD, HDAC2, KLF6, VGF

Column: DataSheet5.xlsx-DEGs_ontology-Unnamed_683
Caption: Click here for additional data file
Genes (5): GTF2A2, IRS1, KLF5, LMNB1, TRAPPC6B

Column: DataSheet5.xlsx-DEGs_ontology-Unnamed_684
Caption: Click here for additional data file
Genes (5): CLSTN1, HDAC3, NUP50, OASL, ZNF737

Column: DataSheet5.xlsx-DEGs_ontology-Unnamed_685
Caption: Click here for additional data file
Genes (5): AMTN, BCOR, GHR, IRS2, SMARCD3

Column: DataSheet5.xlsx-DEGs_ontology-Unnamed_686
Caption: Click here for additional data file
Genes (5): CASP9, CEBPD, GFI1, PFDN1, TNF

Column: DataSheet5.xlsx-DEGs_ontology-Unnamed_687
Caption: Click here for additional data file
Genes (5): CEBPG, FGF5, PFDN2, TIAL1, UFL1

Column: DataSheet5.xlsx-DEGs_ontology-Unnamed_688
Caption: Click here for additional data file
Genes (5): GRB10, HEBP2, NLRC5, NUP54, SOX2

Column: DataSheet5.xlsx-DEGs_ontology-Unnamed_689
Caption: Click here for additional data file
Genes (5): CASP8, HDAC9, MAN1B1, MEN1, RPS6KA3

Column: DataSheet5.xlsx-DEGs_ontology-Unnamed_690
Caption: Click here for additional data file
Genes (5): PFDN4, REPIN1, TLE4, UBE2Q2, ZNF609

Column: DataSheet5.xlsx-DEGs_ontology-Unnamed_691
Caption: Click here for additional data file
Genes (5): B4GALT6, CASP3, RBBP4, TLE3, ZNF608

Column: DataSheet5.xlsx-DEGs_ontology-Unnamed_692
Caption: Click here for additional data file
Genes (5): CASP4, MAP2K1, NUP58, RPS6KA1, ZNF749

Column: DataSheet5.xlsx-DEGs_ontology-Unnamed_693
Caption: Click here for additional data file
Genes (5): B4GALT4, CASP1, DNAJB4, DPF3, USP7

Column: DataSheet5.xlsx-DEGs_ontology-Unnamed_694
Caption: Click here for additional data file
Genes (5): B4GALT5, KAT7, MLST8, TLE1, ZNF746

Column: DataSheet5.xlsx-DEGs_ontology-Unnamed_695
Caption: Click here for additional data file
Genes (5): CASP2, DCTN6, RBBP8, SOX9, TPM4

Column: DataSheet5.xlsx-DEGs_ontology-Unnamed_696
Caption: Click here for additional data file
Genes (5): BTRC, LRRFIP1, RALGAPA1, USP13, ZNF501

Column: DataSheet5.xlsx-DEGs_ontology-Unnamed_697
Caption: Click here for additional data file
Genes (5): FNIP1, NUP133, SOX6, TPM3, USP14

Column: DataSheet5.xlsx-DEGs_ontology-Unnamed_698
Caption: Click here for additional data file
Genes (5): DYNLT1, SOX7, USP15, USP4, ZNF500

Column: DataSheet5.xlsx-DEGs_ontology-Unnamed_699
Caption: Click here for additional data file
Genes (5): DCTN2, FNIP2, MMP1, SOX4, SWAP70

Column: DataSheet5.xlsx-DEGs_ontology-Unnamed_700
Caption: Click here for additional data file
Genes (5): GOSR2, JAZF1, MMP3, SP110, USP2

Column: DataSheet5.xlsx-DEGs_ontology-Unnamed_701
Caption: Click here for additional data file
Genes (5): GOSR1, MLXIP, OVOL1, PLAUR, VRK2

Column: DataSheet5.xlsx-DEGs_ontology-Unnamed_702
Caption: Click here for additional data file
Genes (5): FAM91A1, PPP2R5B, RNF20, RUNX2, USP12

Column: DataSheet5.xlsx-DEGs_ontology-Unnamed_703
Caption: Click here for additional data file
Genes (5): ASB13, IRX2, JMJD6, LEMD3, PPP2R5A

Column: DataSheet5.xlsx-DEGs_ontology-Unnamed_704
Caption: Click here for additional data file
Genes (5): GTF2F2, OVOL2, PPP2R5D, RNF7, SEMA4D

Column: DataSheet5.xlsx-DEGs_ontology-Unnamed_705
Caption: Click here for additional data file
Genes (5): IRAK4, IRX3, MAT2B, PGF, RUNX1

Column: DataSheet5.xlsx-DEGs_ontology-Unnamed_706
Caption: Click here for additional data file
Genes (5): KLF4, MMP9, MTIF3, NIF3L1, RNF41

Column: DataSheet5.xlsx-DEGs_ontology-Unnamed_707
Caption: Click here for additional data file
Genes (5): KLF3, PYGO2, TFAM, THBS2, YWHAZ

Column: DataSheet5.xlsx-DEGs_ontology-Unnamed_708
Caption: Click here for additional data file
Genes (5): CKAP4, CLIP1, KLF2, RNF5, TSHZ3

Column: DataSheet5.xlsx-DEGs_ontology-Unnamed_709
Caption: Click here for additional data file
Genes (5): ASXL1, FKBP4, MAGED1, TAPBP, THBS1

Column: DataSheet5.xlsx-DEGs_ontology-Unnamed_710
Caption: Click here for additional data file
Genes (5): CSNK1G2, KLF7, PJA1, RNF2, TSHZ1

Column: DataSheet5.xlsx-DEGs_ontology-Unnamed_711
Caption: Click here for additional data file
Genes (5): AURKA, DNM3, KLF6, MAD1L1, TSHZ2

Column: DataSheet5.xlsx-DEGs_ontology-Unnamed_712
Caption: Click here for additional data file
Genes (5): CREB1, DGKH, GNA15, KLF5, TWIST2

Column: DataSheet5.xlsx-DEGs_ontology-Unnamed_713
Caption: Click here for additional data file
Genes (5): BCOR, CYP27B1, GNG2, NOTCH2, OAS1

Column: DataSheet5.xlsx-DEGs_ontology-Unnamed_714
Caption: Click here for additional data file
Genes (5): IRF3, MTA1, NHLH2, NOTCH3, TCERG1

Column: DataSheet5.xlsx-DEGs_ontology-Unnamed_715
Caption: Click here for additional data file
Genes (5): CALCRL, GFI1, RAB40B, UBE2R2, ZNF827

Column: DataSheet5.xlsx-DEGs_ontology-Unnamed_716
Caption: Click here for additional data file
Genes (5): GNG5, IRF1, NOTCH1, TP53BP1, ZMYND8

Column: DataSheet5.xlsx-DEGs_ontology-Unnamed_717
Caption: Click here for additional data file
Genes (5): CBFB, NUP50, PATZ1, RAB40C, TIAL1

Column: DataSheet5.xlsx-DEGs_ontology-Unnamed_718
Caption: Click here for additional data file
Genes (5): BCL11A, CUL1, MYH9, SOX2, TNKS2

Column: DataSheet5.xlsx-DEGs_ontology-Unnamed_719
Caption: Click here for additional data file
Genes (5): GNG4, NUP54, RHOBTB3, RPS6KA3, SS18L1

Column: DataSheet5.xlsx-DEGs_ontology-Unnamed_720
Caption: Click here for additional data file
Genes (5): ABHD6, LTB, SETDB2, TDG, ZNF609

Column: DataSheet5.xlsx-DEGs_ontology-Unnamed_721
Caption: Click here for additional data file
Genes (5): IRF6, ITPR3, NRIP1, TRERF1, ZNF608

Column: DataSheet5.xlsx-DEGs_ontology-Unnamed_722
Caption: Click here for additional data file
Genes (5): FUBP3, NUP58, RASAL2, RPS6KA1, VHL

Column: DataSheet5.xlsx-DEGs_ontology-Unnamed_723
Caption: Click here for additional data file
Genes (5): CREBRF, DCTN6, DPF3, KLC1, SNCA

Column: DataSheet5.xlsx-DEGs_ontology-Unnamed_724
Caption: Click here for additional data file
Genes (5): HMX3, LAMA5, RHOBTB2, SOX9, USP24

Column: DataSheet5.xlsx-DEGs_ontology-Unnamed_725
Caption: Click here for additional data file
Genes (5): CITED2, KLC4, SOX6, TCF7L2, USP14

Column: DataSheet5.xlsx-DEGs_ontology-Unnamed_726
Caption: Click here for additional data file
Genes (5): MBTPS1, RALA, RSF1, SOX4, STIP1

Column: DataSheet5.xlsx-DEGs_ontology-Unnamed_727
Caption: Click here for additional data file
Genes (5): ANKRD2, GALNT5, KLC3, PDXK, SP110

Column: DataSheet5.xlsx-DEGs_ontology-Unnamed_728
Caption: Click here for additional data file
Genes (5): ABL1, DCTN2, GALNT3, OVOL1, PRMT6

Column: DataSheet5.xlsx-DEGs_ontology-Unnamed_729
Caption: Click here for additional data file
Genes (5): ASB13, DVL3, GALNT2, PRMT5, RUNX2

Column: DataSheet5.xlsx-DEGs_ontology-Unnamed_730
Caption: Click here for additional data file
Genes (5): GALNT1, JMJD6, MOSPD2, PARP1, PLXNA1

Column: DataSheet5.xlsx-DEGs_ontology-Unnamed_731
Caption: Click here for additional data file
Genes (5): ABL2, LAMB1, OVOL2, PRMT2, RNF7

Column: DataSheet5.xlsx-DEGs_ontology-Unnamed_732
Caption: Click here for additional data file
Genes (5): CBL, RAB6A, RUNX1, SGPP2, TFE3

Column: DataSheet5.xlsx-DEGs_ontology-Unnamed_733
Caption: Click here for additional data file
Genes (5): NIF3L1, RHOG, RNF4, SRGAP1, WARS2

Column: DataSheet5.xlsx-DEGs_ontology-Unnamed_734
Caption: Click here for additional data file
Genes (5): AGPAT2, EZR, SKIL, TFEB, TNIP1

Column: DataSheet5.xlsx-DEGs_ontology-Unnamed_735
Caption: Click here for additional data file
Genes (5): DRD5, IL33R, PARP9, TNIP2, ZFPM1

Column: DataSheet5.xlsx-DEGs_ontology-Unnamed_736
Caption: Click here for additional data file
Genes (5): ASB8, CBFA2T3, MAPK8, RAB4A, TSHZ3

Column: DataSheet5.xlsx-DEGs_ontology-Unnamed_737
Caption: Click here for additional data file
Genes (5): ANKRD26, ASB9, MAGED1, MAPK7, MLF1

Column: DataSheet5.xlsx-DEGs_ontology-Unnamed_738
Caption: Click here for additional data file
Genes (5): ASB6, CDK9, S1PR1, TSHZ1, WAC

Column: DataSheet5.xlsx-DEGs_ontology-Unnamed_739
Caption: Click here for additional data file
Genes (5): ASB1, MAPRE3, MOB1B, PTK2B, TSHZ2

Column: DataSheet5.xlsx-CTPPIN_ontology-Unnamed_5
Caption: Click here for additional data file
Genes (48): ADIPOQ, ALDH3A2, ANAPC16, ANAPC7, CBX4, CBX7, CCNA2, CDK4, CDT1, COPS3, COPS4, COPS5, CREBBP, DCTN2, DNMT1, EMD, EP300, F11R, HAT1, HDAC1, HDAC2, ING4, KAT6A, KAT7, KITLG, MCM3, MCM4, MEAF6, NASP, ORC3, PARP1, PPFIA1, PPP2CA, PTTG1, RBBP4, RING1, RPS27A, SAP30BP, SEC61G, SGTA, SIN3B, SNX1, SUMO1, TFDP1, TOR1A, TP53, UBL4A, USP7

Column: DataSheet5.xlsx-CTPPIN_ontology-Unnamed_6
Caption: Click here for additional data file
Genes (57): ADIPOQ, ALDH3A2, ANAPC16, ANAPC7, ASF1A, BRCC3, CBX4, CCNA2, CDC27, CDK4, CDT1, COPS3, COPS5, CREBBP, CYB5A, DCTN2, DNAJA2, DNMT1, EMD, EP300, F11R, GPS1, HAT1, HDAC1, HDAC2, KAT6A, KAT7, MCM3, MCM4, MCM6, MEAF6, NASP, ORC3, PARP1, PCGF3, POLE, PPP2CA, PTTG1, RBBP4, RBBP7, RELA, RING1, RPS27A, SEC61B, SEC61G, SERP1, SF3B1, SGTA, SIN3B, STX5, SUMO1, TFDP1, TOR1A, TP53, UBE2J2, USP7, VAMP2

Column: DataSheet5.xlsx-CTPPIN_ontology-Unnamed_7
Caption: Click here for additional data file
Genes (60): ADIPOQ, ANAPC1, ANAPC10, ANAPC16, ANAPC7, ASF1A, ATP6V1C1, BRCC3, CBX4, CCNA2, CDC27, CDK4, CDT1, COPS2, COPS5, COPS6, CREBBP, CYB5A, DCTN2, DNMT1, EMD, EP300, GPS1, HAT1, HDAC1, HDAC2, KAT6A, KAT7, KAT8, KITLG, MCM2, MCM3, MCM4, MCM6, MCPH1, MEAF6, NASP, ORC2, ORC3, PARP1, PIN1, POLE, RBBP4, RBBP7, RELA, RING1, RPS27A, SEC61B, SERP1, SGTA, SIN3B, STX5, SUMO1, TFDP1, TOR1A, TP53, UBE2J2, USP7, VAMP2, VAPA

Column: DataSheet5.xlsx-CTPPIN_ontology-Unnamed_8
Caption: Click here for additional data file
Genes (54): ANAPC1, ANAPC10, ANAPC16, ANAPC7, ASF1A, BRCC3, CBX4, CDC27, CDK4, COMMD3-BMI1, COPS4, COPS5, COPS6, COPS7B, DCTN2, EMD, EP300, F11R, HAT1, HDAC1, HDAC2, KAT6A, KAT7, KAT8, KITLG, MCM2, MCM3, MCM4, MCM6, MEAF6, ORC2, ORC3, PARP1, PIN1, POLE, PPP2CA, RBBP4, RBBP7, RELA, RING1, RPS27A, SEC61B, SEC61G, SERP1, SIN3B, SPIN1, STX5, SUMO1, TOR1A, TOR1AIP2, TP53, UBE2J2, VAMP2, VAPA

Column: DataSheet5.xlsx-CTPPIN_ontology-Unnamed_9
Caption: Click here for additional data file
Genes (51): ADIPOQ, ALDH3A2, ANAPC1, ANAPC10, ANAPC16, ANAPC2, ASF1A, BRCC3, CCNA2, CDC27, CDK4, COMMD3-BMI1, COPS2, COPS3, COPS4, COPS5, EP300, F11R, GPS1, HAT1, HDAC1, KAT6A, KAT7, KAT8, MCM2, MCM3, MCM4, MCM6, MEAF6, ORC3, PARP1, PHC3, POLE, PPP2CA, RBBP4, RBBP7, RELA, RING1, RPS27A, SEC61G, SERP1, SF3B1, SGTA, SPIN1, SUMO1, TFDP1, TOR1A, TP53, UBE2J2, VAMP2, VAPA

Column: DataSheet5.xlsx-CTPPIN_ontology-Unnamed_10
Caption: Click here for additional data file
Genes (47): ANAPC1, ANAPC10, ANAPC2, BRCC3, CCNA2, CDC27, COMMD3-BMI1, COPS2, COPS3, COPS4, COPS5, COPS6, COPS7B, DCTN2, EMD, EP300, GPS1, HDAC1, ING4, KAT6A, KAT7, KAT8, MCM3, MCM4, MCM6, ORC3, PARP1, PHC3, POLE, PPP2CA, PTTG1, RBBP4, RBBP7, RELA, RING1, RPS27A, SEC61B, SEC61G, SERP1, SF3B1, SGTA, SIN3B, TFDP1, TP53, UBE2J2, VAMP2, VAPA

Column: DataSheet5.xlsx-CTPPIN_ontology-Unnamed_11
Caption: Click here for additional data file
Genes (44): ADIPOQ, ANAPC1, ANAPC10, ANAPC2, ASF1A, CCNA2, CDC27, CDK4, COMMD3-BMI1, COPS2, COPS3, COPS4, COPS5, COPS6, COPS7B, DNAJA2, EP300, GPS1, HDAC1, KAT7, KAT8, MCM3, MCM4, MCM6, ORC2, ORC3, PCGF3, PHC3, POLE, PPP2CA, PTTG1, RBBP4, RBBP7, RELA, RPS27A, SGTA, STX5, SUMO1, TFDP1, TOR1AIP2, TP53, UBE2J2, VAMP2, VAPA

Column: DataSheet5.xlsx-CTPPIN_ontology-Unnamed_12
Caption: Click here for additional data file
Genes (42): ADIPOQ, ANAPC1, ANAPC10, ANAPC2, ATP6V1C1, CCNA2, CDC27, CDK4, COMMD3-BMI1, COPS2, COPS3, COPS5, COPS6, COPS7B, COPS8, EMD, EP300, GPS1, ING4, KAT6A, KAT7, KITLG, MCM2, MCM3, MCM4, MCM6, ORC3, PCGF3, PHC3, PIN1, POLE, PPP2CA, RBBP4, RBBP7, RELA, RPS27A, SEC61B, SEC61G, SIN3B, STX5, SUMO1, TP53

Column: DataSheet5.xlsx-CTPPIN_ontology-Unnamed_13
Caption: Click here for additional data file
Genes (31): ANAPC1, ANAPC2, ASF1A, COPS2, COPS5, COPS6, COPS7B, COPS8, EP300, KAT6A, KAT8, MCM2, MCM3, MCM4, MCM6, ORC3, PHC3, RBBP4, RBBP7, RELA, RPS27A, SEC61B, SF3B1, SIN3B, SPIN1, STX5, SUMO1, TFDP1, TP53, UBE2J2, VAPA

Column: DataSheet5.xlsx-CTPPIN_ontology-Unnamed_14
Caption: Click here for additional data file
Genes (32): ANAPC1, ANAPC10, ANAPC2, CDC27, COPS5, COPS8, EMD, EP300, HAT1, KAT6A, KAT8, MCM2, MCM4, MCM6, ORC2, ORC3, PHC3, POLE, PPP2CA, RBBP4, RBBP7, RELA, RPS27A, SEC61B, SEC61G, SERP1, SUMO1, TFDP1, TP53, UBE2J2, VAMP2, VAPA

Column: DataSheet5.xlsx-CTPPIN_ontology-Unnamed_15
Caption: Click here for additional data file
Genes (26): ANAPC1, ANAPC10, ANAPC2, CDC27, CDK4, COMMD3-BMI1, COPS2, COPS8, EMD, EP300, ING4, KAT6A, KAT8, KITLG, MCM2, MCM3, MCM6, PIN1, POLE, RBBP4, RELA, RPS27A, SIN3B, STX5, TP53, VAMP2

Column: DataSheet5.xlsx-CTPPIN_ontology-Unnamed_16
Caption: Click here for additional data file
Genes (24): ANAPC1, ANAPC2, ATP6V1C1, CDC27, COMMD3-BMI1, COPS2, COPS8, EMD, EP300, KAT7, KAT8, MCM4, PHC3, PIN1, POLE, PPP2CA, RBBP7, RPS27A, SIN3B, STX5, SUMO1, TFDP1, TP53, VAMP2

Column: DataSheet5.xlsx-CTPPIN_ontology-Unnamed_17
Caption: Click here for additional data file
Genes (20): ANAPC1, ANAPC2, ASF1A, ATP6V1C1, CDK4, COMMD3-BMI1, COPS8, EP300, KAT7, MCM6, MCPH1, POLE, RBBP7, RPS27A, SEC61B, SUMO1, TFDP1, TP53, UBL4A, VAMP2

Column: DataSheet5.xlsx-CTPPIN_ontology-Unnamed_18
Caption: Click here for additional data file
Genes (15): ANAPC1, ANAPC2, COPS8, CREBBP, EMD, KAT6A, MCM2, MCPH1, POLE, RBBP4, RBBP7, RPS27A, SUMO1, TP53, USP7

Column: DataSheet5.xlsx-CTPPIN_ontology-Unnamed_19
Caption: Click here for additional data file
Genes (11): ANAPC2, ANAPC7, CDK4, CDT1, CREBBP, KAT6A, ORC2, POLE, RPS27A, TP53, UBL4A

Column: DataSheet5.xlsx-CTPPIN_ontology-Unnamed_20
Caption: Click here for additional data file
Genes (12): ANAPC1, ANAPC7, ASF1A, CBX4, CDC27, EMD, KAT8, POLE, SF3B1, SPIN1, TP53, USP7

Column: DataSheet5.xlsx-CTPPIN_ontology-Unnamed_21
Caption: Click here for additional data file
Genes (11): ANAPC1, ANAPC2, ATP6V1C1, CCNA2, CDT1, CREBBP, EP300, KAT8, PARP1, RING1, UBL4A

Column: DataSheet5.xlsx-CTPPIN_ontology-Unnamed_22
Caption: Click here for additional data file
Genes (12): ANAPC7, ASF1A, CBX4, EP300, KAT7, PHC3, PIN1, RBBP7, RING1, SAP30BP, TFDP1, VAMP2

Column: DataSheet5.xlsx-CTPPIN_ontology-Unnamed_23
Caption: Click here for additional data file
Genes (9): ANAPC2, CBX4, CCNA2, CDK4, KAT7, PARP1, PHC3, RPS27A, USP7

Column: DataSheet5.xlsx-CTPPIN_ontology-Unnamed_24
Caption: Click here for additional data file
Genes (9): ALDH3A2, COPS4, CREBBP, EPC2, MCM3, PARP1, RING1, TFDP1, TP53

Column: DataSheet5.xlsx-CTPPIN_ontology-Unnamed_25
Caption: Click here for additional data file
Genes (11): ANAPC1, ANAPC7, CCNA2, CDK4, COPS4, MCM4, MCPH1, PHC3, RING1, RPS27A, TP53

Column: DataSheet5.xlsx-CTPPIN_ontology-Unnamed_26
Caption: Click here for additional data file
Genes (10): CBX4, COPS3, COPS4, DNAJA2, KITLG, MCM3, MCM6, PHC3, TP53, VAMP2

Column: DataSheet5.xlsx-CTPPIN_ontology-Unnamed_27
Caption: Click here for additional data file
Genes (9): ANAPC2, CCNA2, COMMD3-BMI1, COPS6, MCM4, MCPH1, PARP1, TFDP1, TP53

Column: DataSheet5.xlsx-CTPPIN_ontology-Unnamed_28
Caption: Click here for additional data file
Genes (8): ANAPC1, COPS3, COPS5, MCM6, RING1, TFDP1, TP53, VAPA

Column: DataSheet5.xlsx-CTPPIN_ontology-Unnamed_29
Caption: Click here for additional data file
Genes (7): ANAPC1, ANAPC2, CDK4, COPS2, COPS6, PHC3, TP53

Column: DataSheet5.xlsx-CTPPIN_ontology-Unnamed_30
Caption: Click here for additional data file
Genes (8): ANAPC1, ASF1A, CCNA2, COMMD3-BMI1, COPS2, COPS5, KAT6A, MCPH1

Column: DataSheet5.xlsx-CTPPIN_ontology-Unnamed_31
Caption: Click here for additional data file
Genes (5): ANAPC2, COMMD3-BMI1, COPS2, COPS8, TFDP1

Column: DataSheet5.xlsx-DMNT1_ontology-Unnamed_5
Caption: Click here for additional data file
Genes (21): ANAPC7, CBX4, CCNA2, CDK4, CDT1, CREBBP, DNMT1, EP300, HDAC2, ING4, KAT7, ORC3, PARP1, PPP2CA, RBBP4, RELA, RPS27A, SIN3B, SUMO1, TFDP1, USP7

Column: DataSheet5.xlsx-DMNT1_ontology-Unnamed_6
Caption: Click here for additional data file
Genes (21): ANAPC7, ATP6V1C1, CDC27, CDK4, CREBBP, DNMT1, EP300, HDAC1, HDAC2, MCM3, ORC3, PARP1, PPP2CA, RBBP4, RELA, RING1, RPS27A, SIN3B, SUMO1, TFDP1, TP53

Column: DataSheet5.xlsx-DMNT1_ontology-Unnamed_7
Caption: Click here for additional data file
Genes (20): ANAPC16, ANAPC7, ASF1A, CREBBP, DCTN2, EP300, HDAC1, KITLG, MCM3, MCM4, MEAF6, PIN1, RBBP4, RBBP7, RELA, RING1, RPS27A, TFDP1, TP53, USP7

Column: DataSheet5.xlsx-DMNT1_ontology-Unnamed_8
Caption: Click here for additional data file
Genes (15): ANAPC1, CBX4, CDC27, COMMD3-BMI1, DCTN2, EP300, HDAC1, HDAC2, MCM4, MCM6, ORC3, RBBP4, RELA, RPS27A, TP53

Column: DataSheet5.xlsx-DMNT1_ontology-Unnamed_9
Caption: Click here for additional data file
Genes (11): ANAPC10, ANAPC16, CBX4, CDC27, CDK4, EP300, HDAC1, MCM6, MEAF6, PHC3, RPS27A

Column: DataSheet5.xlsx-DMNT1_ontology-Unnamed_10
Caption: Click here for additional data file
Genes (13): ANAPC1, ANAPC2, CBX4, COMMD3-BMI1, EP300, HDAC1, KAT6A, MCM3, PHC3, POLE, PPP2CA, RBBP4, RPS27A

Column: DataSheet5.xlsx-DMNT1_ontology-Unnamed_11
Caption: Click here for additional data file
Genes (11): ATP6V1C1, COMMD3-BMI1, EP300, HDAC1, MCM4, PHC3, PPP2CA, RBBP7, RELA, SUMO1, TP53

Column: DataSheet5.xlsx-DMNT1_ontology-Unnamed_12
Caption: Click here for additional data file
Genes (10): ANAPC10, CDC27, KAT6A, KITLG, MCM6, PIN1, RBBP7, RELA, RPS27A, TP53

Column: DataSheet5.xlsx-DMNT1_ontology-Unnamed_13
Caption: Click here for additional data file
Genes (8): ANAPC10, ANAPC2, EP300, PHC3, RBBP4, RBBP7, RPS27A, TP53

Column: DataSheet5.xlsx-DMNT1_ontology-Unnamed_14
Caption: Click here for additional data file
Genes (7): ANAPC1, CCNA2, COMMD3-BMI1, PHC3, RBBP7, RPS27A, TP53

Column: DataSheet5.xlsx-DMNT1_ontology-Unnamed_15
Caption: Click here for additional data file
Genes (6): ANAPC10, PHC3, RBBP7, RPS27A, TFDP1, TP53

Column: DataSheet5.xlsx-DMNT1_ontology-Unnamed_16
Caption: Click here for additional data file
Genes (5): ANAPC1, ANAPC2, RPS27A, SIN3B, TP53

Column: DataSheet5.xlsx-SGTA_ontology-Unnamed_5
Caption: Click here for additional data file
Genes (9): ADIPOQ, ALDH3A2, F11R, SEC61B, SEC61G, SGTA, STX5, VAMP2, VAPA

Column: DataSheet5.xlsx-SGTA_ontology-Unnamed_6
Caption: Click here for additional data file
Genes (6): ADIPOQ, CYB5A, SEC61B, STX5, VAMP2, VAPA

Column: DataSheet5.xlsx-TOR1A_ontology-Unnamed_5
Caption: Click here for additional data file
Genes (6): COPS2, COPS4, COPS5, COPS8, GPS1, TOR1A
